Paper: PMC12771675
Source: Rummagene, which extracts columns of genes from supplementary tables. Genes are given as human symbols even where the study used another organism, and not in the table's order.

Column: v1.xml-Table_2-Disease
Genes (6): DMPK, FH, LIAS, PRKD1, SPTA1, VWF
